Source: Rummagene, which extracts columns of genes from supplementary tables. Genes are given as human symbols even where the study used another organism, and not in the table's order.

Genes (5): ABCA13, CARD10, CBY1, SCUBE1, TRPM1
Column: HUMU-41-2179-s001.docx-3-Panel_B_Recessive_variants_common_to_FA_II-1_and_FA_II-2
Caption: Supporting information  Click here for additional data file

Genes (15): ATP1B4, FBXW10, FCGBP, GOLGB1, HIPK3, KRT13, MYO1D, PCYT1B, PLSCR5, RSAD1, RTN4IP1, SLFN14, SYCP2, TPRA1, UTP18
Column: HUMU-41-2179-s001.docx-4-Panel_C_Recessive_variants_present_in_FA_II-1_that_are_not_present_in_the_parents_and_the_siblings_FA_II-2_and_FA_II-3
Caption: Supporting information  Click here for additional data file

Paper: PMC7756669
